Paper: PMC6520638
Gene lists read by software from the paper's tables and supplementary files (Rummagene). Names were converted to human gene symbols, whatever the organism studied; row order is not kept.

Column: mmc1.xlsx-Blad1-Unnamed_7
Caption: known cancer mutations (COSMIC). Following variant calling, non-synonymous mutations were reported (Figure 3 and **Table S1**)  Table S1Mutations identified in 21 melanoma lymph node metastases and one PDX by IonTorrent Cancer Hotspot and Oncomine Comprehensive Panel
Genes (27): TP53, MED12, BRAF, FBXW7, BRCA2, VHL, TSC1, PIK3CA, IDH1, MSH2, MAX, CDKN2A, FGFR4, KDR, NOTCH1, BRCA1, NF1, TSC2, WT1, APC, CBL, NRAS, EZH2, FLT3, PTEN, DNMT3A, ATM
